Source: Rummagene, which extracts columns of genes from supplementary tables. Genes are given as human symbols even where the study used another organism, and not in the table's order.

Genes (13): PEX11A, AHDC1, FAM53B, ITFG1, ORC6, BRD4, XCR1, PNPLA4, KLHDC7B, EMC4, NR1H2, PLEKHG6, NFU1
Column: bsr-40-bsr20200442.nxml--Gene_symbol; bsr-40-bsr20200442.nxml--Ensembl_IDs
Caption: variable hunting was implemented. In this step, 15 genes were selected, as shown in **Table 2**  Genes in the risk scoreENSG00000130487ENSG00000128463ENSG00000126705ENSG00000006757ENSG00000166821ENSG00000141867ENSG00000131408ENSG00000173578ENSG00000169599ENSG00000091651ENSG00000273492ENSG00000189319ENSG00000172965ENSG00000008323ENSG00000129636

Paper: PMC7327439
